Paper: PMC12527367
Gene lists read by software from the paper's tables and supplementary files (Rummagene). Names were converted to human gene symbols, whatever the organism studied; row order is not kept.

Column: fgene-16-1526852.nxml-TABLE_1-Gene
Genes (9): KDM5A FZD1 ABCB1 ADAMTS12 GDF10 CHI3L1 MMP13 CARS1 TET3
